Paper: PMC11220507
Source: Rummagene, which extracts columns of genes from supplementary tables. Genes are given as human symbols even where the study used another organism, and not in the table's order.

Column: fcae207.nxml-Table_1-IQ_trait
Genes (13): BST1 SEMA3E CPNE1 ICAM1 IL1R1 GZMA TNC NAAA BCL6 CDON IL22 APOE CAMK1
